Paper: PMC5117761
Source: Rummagene, which extracts columns of genes from supplementary tables. Genes are given as human symbols even where the study used another organism, and not in the table's order.

Column: pone.0167076.s001.docx-0-Gene_symbol
Caption: synthesis and qPCR analysis were performed as described previously[14]. Primer sequences are listed in **S1 Table**  List of qPCR primers.(DOCX)  Click here for additional data file
Genes (9): BAX, CASP3, CCL18, FAS, GAPDH, HSPA1A, MCL1, MMP9, TIMP3
